Paper: PMC8215443
Gene lists read by software from the paper's tables and supplementary files (Rummagene). Names were converted to human gene symbols, whatever the organism studied; row order is not kept.

Column: fonc-11-648649.nxml--Gene
Caption: genes harboring truncating variants, including nonsense, start loss, splice site, or frameshift variants ( **Table 1**)  Truncating heterozygous variants (i.e., putative frameshifts, stopgain, nonsense mutations) in candidate CRC predisposing genesMEGF6TTNAKAP9WRN aSDHD
Genes (5): AKAP9, MEGF6, SDHD, TTN, WRN
